Paper: PMC6739881 (part 2 of 2)
Source: Rummagene, which extracts columns of genes from supplementary tables. Genes are given as human symbols even where the study used another organism, and not in the table's order.

Column: mmc2.xlsx-Sheet_5-Unnamed_2
Caption: 0, and this identified upregulated genes in each dataset (shown in sheets 1–5 of **Table S1**)  Table S1. Upregulated Genes in the Day-2 Microarray Dataset Compared with that for Day 0
Genes (1251): FRMPD1 TNFAIP1 FBLN2 KBTBD11 CFAP43 NDP ZCCHC24 HIC1 SPATA9 KREMEN1 ADGRL3 RNF24 TRIM63 SEC31B SIX1 EBF4 CSGALNACT1 ADH1C VAMP5 LOXL4 HOXB3 PPIL6 PFN4 C16orf82 ASIC1 MXD4 CBX8 HHAT MIMS2 WNT5B TCEA3 DHH BMI1 USP3 C1QTNF6 NTRK2 LRRN3 MAP1A CDH7 TLX3 ISYNA1 RAB36 EFCAB6 GLIS2 CRTC3 SOSTDC1 EBF3 GPC2 NHLH1 MTSS1 ENPP2 ARHGAP20 CIRBP CCDC60 CHRD SULT1C2 CCDC33 IL17D EMID1 ADAMTS18 HOXA9 RIMBP2 PNPLA4 TRIM38 AMHR2 NOG SNCG IFIT1 NISCH DDAH2 H2BW2 HCFC2 ZDHHC15 NPR3 GPRASP2 MKRN3 RALGDS POPDC1 LUM TMEM31 PRKD1 ITGA8 GTF2IRD2B FREM2 PDLIM4 PHF2 LRMDA STRA6 COL4A5 SULT1C4 ELAVL3 TLDC2 CPAMD8 MRAS GPC6 EMX2 GPX7 APCDD1 SETBP1 SCN3B STMN2 OSCP1 DYRK4 BCORL1 GUCY1A1 TTC28 TBC1D19 RD3 CNR1 NRP1 TP53INP2 C14orf132 GNG2 RSPO3 SLITRK6 PLAGL1 FZD10 ALDH5A1 ABCA4 HOXB7 ARMH1 TIPARP NCALD FANK1 TBC1D3B PLEKHA6 TIFA PDGFC ITPRID2 RARA RFTN2 UCN CPLX1 RBM5 LRRN2 ZNF214 WT1 SMAD9 NBPF9 SAPCD1 NAP1L5 RTN1 SMAD6 SCUBE1 TNKS EDNRA ZNF287 POPDC2 DPYSL5 UBXN10 CDX2 WDR31 PRAF2 FXYD2 COLEC12 LRRC55 SEMA6D GREM2 ARNT2 PAX3 KCTD16 ZNF862 DMD RUFY2 DACT3 MXRA8 MELTF COPZ2 UBXN11 LEF1 HOXB5 ANAPC16 PRRX1 SGSH FAM110B HEMK1 BACE1 IL10RB HOXC6 TOM1L2 CST5 CA3 HAND2 VPS28 NEURL3 NRIP1 SV2B TCAF1 RHOBTB3 SCML1 TTC9B ZNF703 SLIT1 KCNC1 FBXL2 IRF9 OAF IGDCC3 POU4F1 FBXL20 ZSWIM8 HGSNAT LNPK MBD5 EFNB1 PLCXD3 IGF2 STX1A SLC6A7 NFATC4 SPEF2 TECTA HIVEP3 BEND5 INTS6L RARB CHN2 CCL3 HSD17B8 CHD3 NAALAD2 FRZB ITIH3 CDH6 ELAVL4 CES5A BAHCC1 RBP1 ZNF436 C11orf91 CPXM1 HBE1 TIGD6 LAMA4 SP5 GGT5 HSF2 ZNF514 TMEM182 OCA2 REM2 MOXD1 ZKSCAN7 FPGT-TNNI3K GALC TMCC3 PLIN1 CYP26A1 NBPF11 BMP1 COL5A1 CLDN5 ATOH8 CLCN5 DENND2A ADHFE1 PRRT4 ZNF506 CLIP4 BMPER ZFPM2 BDKRB2 RAB40B RGS22 NTRK1 SAMD11 ALX1 TTC21A TMEM8B PLAT NCAM1 TFAP2B CSAD PARM1 CST3 LPXN TSPAN15 CFAP70 APBA2 PHC2 GPM6A NDNF RIMBP3 PLIN2 NEFM CDKN1C ZFR2 ID2 CLK1 ZNF441 SRL PIGM SOX11 DYNLT5 ALDH1A2 SENP7 IQCK SRRM4 PI4KA NKAIN3 TTLL11 PABPC5 SLC25A42 ADAMTS10 CYB561D1 PMM1 AFF3 CLMN CRX PDE7B LEKR1 LNPEP DENND2B ASXL3 USP40 PTX3 MAML3 NIPSNAP3B RAB38 FAM229B BMP4 REC8 PHYHIPL JUN SH3RF2 ZMYND12 TMPRSS5 MCHR1 ARMC3 HHIP LAMB1 NEUROD4 NEO1 DNAI1 CCDC80 SLC16A14 MROH8 SLC5A7 FAM171A2 FOXA1 SULF2 TET2 COL1A2 VSTM2L ST6GALNAC2 FSIP2 CHRNA3 SPATA4 NDST4 ADCYAP1 AGT ZNF580 ZFP14 MVB12B CATIP LRP1B ASB9 H1-10 EBF1 DAAM2 BCO2 ANXA6 ATP6V1G2 SNAP91 TULP1 SULT1A4 SMDT1 RNASE4 BORCS7 SCMH1 WDR47 BBS1 RANBP3L MAPK10 ZBTB16 HOXC5 SCG5 CDKN2D NAIP ADAM12 NKD2 BTBD9 POSTN ARPC4-TTLL3 THSD7A FAM81B GATA6 S1PR1 MAL ZKSCAN1 HPCA MYT1 MOK HOXB6 DCHS1 ZFHX4 LRRC23 LIMCH1 SRCIN1 H6PD FZD1 SOX9 EFNB2 TNFAIP3 IDH2 PLXNA4 HES5 SLC35D1 MPPED2 CHST1 PCDH17 C22orf23 ATF6B MARF1 DBH LYSMD1 MSRB2 CCNG2 CDK19 TMTC2 CACNA1H NPNT TRMT9B NCOA6 SOS2 GAS2 ST8SIA2 MATCAP1 MOB3A TMEM240 TSPYL2 P4HA2 COL13A1 ATP7A LRRTM1 SMIM5 SANBR PEAR1 IKZF4 ALX4 CISH DYRK3 PLCE1 BOC SEMA4G FXYD1 KCNE4 ERBB4 DMRT3 MDFI TMEM107 RCSD1 OPCML LPIN1 GASK1B CXCR4 ZBTB10 PRKCE ZNF25 TMEM176B MAP6 COL5A2 DYNC1I1 ZEB1 RFX2 EPHB3 NRXN2 PRDM16 HOXC9 FGF9 SNAI1 CPE ROBO2 SLC22A4 AGRP DAZAP2 DLX5 LCOR DDC APPBP2 KLHL40 SRR PRDM8 ADGRB3 APOA1 SLFNL1 MYH7B LAMP5 ARK2C ZNF251 SEMA3B YAF2 ZNF705G GREB1L PIK3R1 ARHGEF17 TSHZ2 IFIT5 TRO GLCE BNIP5 WDR13 CLIP3 HOXA4 ARHGEF25 PAX6 WLS KLHL24 BBOF1 ZSCAN1 PRPH FCRLB ARRDC3 CACNA1D MUC20 IZUMO4 ZNF699 HYKK ZNF624 DNAI4 LMOD1 SLC16A4 FLNC ABCA5 CDC25B CALCOCO2 PARP3 IFI6 RIN3 B4GALNT4 PHF21A MXD1 RSPH14 AHNAK TBC1D26 GXYLT2 DPF3 ATOSA CBFB PPP1R27 INAFM1 DAB2 DRD2 DNAH10 SOAT1 DACH1 POLR3GL ACYP2 OSBPL5 HOXB8 C5orf24 ETFRF1 ODAD4 GPA33 FAM161B BBS2 ADCY7 MYL4 PAG1 ALG9 ANKRD34A C16orf86 CYP26B1 SEBOX MSX2 KCNJ4 SMAD3 PTPRE SERINC1 LASP1NB GSTM2 ZNF521 YPEL3 LAMP3 SH3PXD2A CLEC4A FBXO24 KLHDC1 PDCD4 ARID5B DDIT4 EPHB2 ASCL1 DRC2 SKAP1 ZNF438 PLA2G2C CRYL1 GALNT9 ZNF428 PAX2 LIPC CCDC7 RBFOX1 TGFB3 IFT140 C1RL ARHGEF28 CDON ARMC12 SYTL3 TAGLN3 SERTAD2 MTHFSD SLIT3 SLC16A6 DUSP10 HOXB9 TERF2IP DLX6 GPER1 KIRREL3 ANGPTL8 RCBTB2 STOML1 DRGX TSPAN18 TGM2 FNDC5 PRTG PAX7 LRRC10B XPA P3H1 CCDC92 ZFHX3 FBLN7 PGLYRP2 IFT70A PCSK4 CCDC102A NRN1 CALCOCO1 CEP112 PBK FBXL17 PCDHGA8 POU4F3 ENO3 METTL24 TMEM204 SDSL LHX1 ACKR3 SGK2 SYT4 ZC3H12B NTNG2 LRRN4 NEUROG2 NR2F2 TBX2 SAXO4 MPO NEUROD1 NRXN3 FGF18 HOXA6 FIGNL2 CPA1 VIM SELENBP1 NECAB3 COL23A1 PPEF1 KATNBL1 CDKN2C LIX1L ST8SIA1 B3GALT2 AKR1C4 ZFP90 GDF11 ROPN1 MYO16 NELL1 ADAM11 HNF1A COL11A2 TANC2 FLRT3 ABHD14A COL9A2 SLC9B1 H1-0 ARHGEF3 ADAMTSL1 CHRNB4 TK2 ACRBP SEC14L6 ST3GAL3 SNAP25 TMEM176A RTP2 IFI27 CFAP206 R3HDM2 EYA2 FHIT CD69 PRICKLE1 PALM COL22A1 GPC3 RARRES1 ZNF688 GDPD1 NSG2 GARNL3 ONECUT2 RHOBTB2 FZD2 CRAT KDM6B RBM20 SLC51B TGFBI AMOT CABCOCO1 CBFA2T2 CACNB3 TMEM132A LIN7B PDGFRA CUL9 ZMIZ1 ARL2BP CPQ PCDHB6 SOX6 ARL3 PIGX CUL7 ASB8 CADM1 ABHD14B ZNF266 GRK5 ZFP30 VPS37D SDCCAG8 ZC3H12C HOXB2 AKR1C1 SDK2 RSPO2 GRK4 LYST FBXL14 CYP3A7 TMEM225B MEIG1 OPRL1 ADGRG1 PABIR3 TCEA2 ENKD1 PDE4B ING4 AEBP1 EBF2 PRSS53 PRR14 SMIM17 RHCE MORC4 ADRA1B PTGR3 HOXC8 MUCL1 CYP27A1 FXYD6 GPSM1 SKOR1 HOXA3 FAM8A1 CFAP53 SLC9B2 FCGR2C PLA2G1B IL6ST TSC22D3 DEFA3 RSPH1 DDHD2 CD99 HES4 GHR KANK4 AKT3 MDGA1 CCDC102B TCP11L2 LSAMP SOX5 CACNA2D4 KLHL27 HFM1 NUDT19 ARHGDIB TBX3 WDR19 MBNL2 MAPRE3 MYOF ASPRV1 VCAM1 DCTN3 PRL EFNB3 NEK9 TBC1D12 D2HGDH PLGLB1 C16orf46 DLK2 GDF10 DCDC1 SIMC1 TECPR1 NEURL1B ASTN1 CRTAC1 MLLT3 DNALI1 FKBP7 CD59 TG GSTA4 CRB2 TMEM169 SNX32 AKR1C8 GSTM3 FLRT1 CIMAP1B PLPPR1 NEFL ABTB1 XKR7 FAM216B RSPH3 APLP1 CILP BMP5 KCNIP1 WASF1 TPPP3 CLSTN3 EYA4 CLSTN2 ZBTB20 HOXB4 ABCA13 GPCPD1 FBXL7 HOXA5 ZC3H6 ATOSB DMRTC1 ELOVL2 WNT5A ANGPT2 ZNF846 MAPK8IP3 NME5 CD163L1 CNTN2 ENOX1 IFT88 SPACA6 RTL5 DYNLRB2 KLHL32 PSD2 SNAI2 PYROXD2 ARSA SLC30A4 SAMTOR KALRN THRA RRAGB BMF SHC2 SCN2B C5 FAM89A RAB26 AZIN2 GPC5 GALP EEPD1 CYP3A5 TEKT2 HOXD8 SMIM1 NEK11 KLF10 TTR AMIGO1 LOC728392 PDLIM7 TIMP3 EVL DKKL1 KLHL22 BIVM CRABP2 DRC7 RHOU SGCG ADAMTS9 FAXDC2 FAIM2 CLEC18B MXI1 SPSB1 TRH LIX1 F2 IGFBP5 PRR3 MITF PLXNA3 BNC1 LOXL1 SNX29 KCNJ12 INPP1 ZNF584 SPNS2 WFDC1 CTSO RNASEL PIGH NR0B1 IQCN EPCIP DCAF5 PYGO1 VXN IFI27L2 ADGRD1 STAT4 DNAI7 HOXD3 HOXC4 DLC1 PTPRD GAS1 TXNIP ONECUT3 STARD8 CTF1 RAB22A ZNF503 ALX3 EVC CLBA1 MACROH2A2 ZHX1 HDAC6 ARSD IL10RA LRCH2 GSTM1 MEX3B HOXD1 ZNF446 ARHGAP28 ADIRF ZNF540 MEIS2 PLXNA2 IFIT3 RPH3AL FAM227A HEY1 CELF3 MMRN1 HECTD4 ISL1 ADGRA2 THBS3 LY6H DCX FRRS1L CCDC167 MLLT6 RHOXF1 FBRS NDRG1 WSB1 RASGEF1B NBPF14 UBD DNAJC12 CRYGN SKAP2 ACSF2 PALLD SLC4A5 MDK PPP1R17 ANKMY2 APBB1 KCNE2 SPACA9 GPR162 DCAF8L2 GNG3 KLHDC8B CADM3 PMPCB TMEM88 PCDHGB6 SERPINF1 NEK5 FAM167A HOXD4 WFIKKN1 ORAI3 CCER2 ABCB4 COL2A1 EID2B SCUBE3 DUSP18 IQCH ZFP2 BIRC7 CAMK2B APOLD1 SESN3 SHC4 THSD7B RGL1 SMARCD3 OXSM SMYD2 WDR86 SST EPHX2 CCDC183 CRB1 FKBP9 BTG2 NR2F1 SLC40A1 STMN4 MTURN NUDT6 KRTAP10-12 CEP41 POU3F2 YPEL2 AP1M1 LRRC24 TSPOAP1 HMGCLL1 MAPT C11orf96 PDZRN4 MYO15A MAGI3 RNF150 DCN PLSCR5 CDK20 FRMD4B ARL4C CHRNA4 CD6 NEUROG1 CC2D2A NBPF8 NBPF15 NTN5 METRN CDH10 WNT2B WFIKKN2 CAPN2 TF SMTNL2 CD22 MAGED1 TMEM119 KIF19 PRSS56 HHIPL2 WNT1 CERCAM SCRG1 KAT2B CAMK2N1 DNAH6 TLX2 MATCAP2 UBAP1L ZNF80 DSCAML1 PIK3IP1 CD7 IP6K3 FAM149B1 GFRA1 ZEB2 TSHZ1 MEF2C IL11RA CREG2 TMEM86A BDKRB1 ST3GAL5 PCBP4 TBC1D9 OR52I2 PRSS27 LPAR6 IQCE HDAC10 SULT1A2 TTYH2 FBXO4 CABLES2 DUSP28 TP53INP1 PPP1R3C LMF1 KCNJ8 ULK2 TTC3 CLXN MSX1 ITPRIPL2 SHOX2 TTLL1 TTBK1 ZNF558 HOXA7 TMEM175 DCLK2 NOTUM CCDC191 TRIL C1QL4 PDE11A LRRC17 HOXA2 TCTN1 LRFN1 NINL MEGF9 CYB5R1 CTDSP1 TMEM132E CCDC170 TMEM132C TAMALIN RAB33A COMMD3 GGACT SLC27A1 MFAP4 CAMK1G SMPD1 LRRC36 KIFAP3 MPPED1 SIRT2 PTPRH PRKACA CCDC30 COL3A1 SLC29A4 NBAS PRDM12 CDC42EP4 PKNOX2 CD99L2 PARVA LRRC4C SLC7A4 CDH11 CSRNP3 SEMA3C CTSB ATP9A VEGFD TRPC4 EVA1B SPAG4 UBA7 FIGNL1 TENM4 GTF2IRD2 HES7 SERPING1 DPYD GUCA2B JHY KCNJ18 SYNJ1 SSBP2 C1orf198 RIN2 CXXC4 PVALEF PRR23D1 SPATA7 TSNAXIP1 ACOT1 RSPO1 NBPF12 HOXA1 PNOC CBFA2T3 CCDC3 CEP97 PBX4 THNSL2 FBXO32 DENND5B GPRASP1 LOXL3 MAP2 HRC PPP1R9B SUN2 ZIM2 SVIL CACNG1 AFF2 FAP MYOM2 C8orf89 MEIS1 FOXK1 ADCY6 SCARB2 CFI FRS3 DHRS3 RASA4 ARRDC4 ASIC3 APC2 CHST3
